Source: Rummagene, which extracts columns of genes from supplementary tables. Genes are given as human symbols even where the study used another organism, and not in the table's order.

Genes (8): AGAP3 FBXO46 KIR3DS1 KLHL9 LILRA1 NTN3 RBMY1E SBK2
Column: nihpp-2023.06.05.543335v1.pdf-0-Gene

Paper: PMC10274615
